Paper: PMC5516038
Source: Rummagene, which extracts columns of genes from supplementary tables. Genes are given as human symbols even where the study used another organism, and not in the table's order.

Column: 41598_2017_Article_6200.nxml--TF
Caption: to gene expression throughout all analyzed regions of depth 2, 3 and 4 (Fig. **1**)  Transcription factor contributions to gene expression and the number of regulated genesMAXTAF1YY1POLR2ACEBPBJUNDNFYBRESTGABPATCF12SP1EZH2NR3C1SRF
Genes (14): NFYB NR3C1 CEBPB YY1 TCF12 SP1 TAF1 MAX EZH2 POLR2A JUND REST GABPA SRF
